Source: Rummagene, which extracts columns of genes from supplementary tables. Genes are given as human symbols even where the study used another organism, and not in the table's order.

Genes (5): GAD2, MSL3, RPE, SLC39A9, SNRPA
Column: pone.0070146.s012.pdf-917----
Caption: **Table S5**  Genes significantly differentially regulated in shn1-1D and WT plants 72 h post-inoculation with B. cinerea ( P <0.05) with a fold change (FC) of at least 2, using Limma statistical package. (PDF)  Click here for additional data file

Paper: PMC3726498
